Paper: PMC10613503
Source: Rummagene, which extracts columns of genes from supplementary tables. Genes are given as human symbols even where the study used another organism, and not in the table's order.

Column: nihms-1937914.nxml--Symbol
Caption: A total of 1,277 unique proteins were identified (Supplemental **Table 1**)  A list of the 70 uniquely mapped proteins altered with parental ATZ exposure2310057J18RikActn3ACTR2ADD3ADSS1AGRNANXA11ATP1B2ATP5F1AATP5F1CATP5MDATP5MEATP5MGATP5PBATP6V1E1CAPNS1CES1COL10A1COL18A1COL1A1CRYBA2CRYBB1EPRS1FAUGAPDHSGATMGNB1HBE1HMGB1HNRNPMHNRNPRHNRNPUHSPD1IGFN1ILF2KRT17LUMMARCKSL1MATN3MDH1MYL12ANID1NOMO1 (includes others)OPN1LWOPN1SWPCPFN1PHB2PRPF8PRSS2RAB10REELD1RHORPL10ARPL11RPL17-C18orf32RPL3RPL4RPS11RPS16Rps3a1S100A10S100A4SF3B3SLC25A12SNRPGSSR3TMEM38ATNNI2VSNL1
Genes (66): ACTR2, ADD3, ADSS1, AGRN, ANXA11, ATP1B2, ATP5F1A, ATP5F1C, ATP5ME, ATP5MG, ATP5MK, ATP5PB, ATP6V1E1, CAPNS1, CES1, COL10A1, COL18A1, COL1A1, CRYBA2, CRYBB1, EPRS1, FAU, GAPDHS, GATM, GNB1, HBE1, HMGB1, HNRNPM, HNRNPR, HNRNPU, HSPD1, IGFN1, ILF2, KRT17, LUM, MARCKSL1, MATN3, MDH1, MYL12A, NID1, OPN1LW, OPN1SW, PC, PFN1, PHB2, PRPF8, PRSS2, RAB10, REELD1, RHO, RPL10A, RPL11, RPL17-C18orf32, RPL3, RPL4, RPS11, RPS16, S100A10, S100A4, SF3B3, SLC25A12, SNRPG, SSR3, TMEM38A, TNNI2, VSNL1
